Source: Rummagene, which extracts columns of genes from supplementary tables. Genes are given as human symbols even where the study used another organism, and not in the table's order.

Genes (5): ADRA1A, ADRA1B, ADRA2A, ADRA2B, ADRA2C
Column: 18_2025_5843_MOESM1_ESM.docx-4-Parameter

Paper: PMC12500514
